Paper: PMC12183871 (part 4 of 5)
Gene lists read by software from the paper's tables and supplementary files (Rummagene). Names were converted to human gene symbols, whatever the organism studied; row order is not kept.

Column: 12933_2025_2749_MOESM14_ESM.csv--ENSEMBL
Genes (1958): SEMA4G, ZNF273, MYL10, SIRT4, FARSB, ADAMTS3, TNR, ALX4, POLD3, CEP95, PLCH2, TECPR1, NCOR1, MKLN1, ZCCHC14, DEPDC1, NBEAL1, CRB1, FLYWCH1, SPDEF, FABP12, SORD, CHRM3, COG2, NR2C1, POLA2, TGFB3, AEBP2, NECAB2, WDR27, CENPE, KIF1B, TLE2, PPARGC1B, GDI2, CEP128, RHEB, TREML2, GUCY1B1, FANCL, DCAF8, MTAP, RPA3, VPS8, ST7, CDON, CYP26B1, MND1, EXOC6B, ATF7IP2, KIF2A, COP1, CLEC6A, GNAI1, TMCC1, AVPR1B, CSTPP1, PFKP, FBXO47, C8orf82, POLR3B, ZDHHC11, RPL34, LRFN2, SULT1A1, PARP11, AGL, MRPS18A, PFN2, VEGFC, CRLS1, C8orf88, MCAM, SCIN, PHLPP2, TRIM44, PRKCZ, PKHD1L1, LDHB, TWSG1, CHMP5, SIRPB2, VPS13B, MMRN1, CDK5RAP2, TRPS1, DSP, PTBP2, RAD51B, ACTL9, SUDS3, ATP2A2, IGHMBP2, MAN1A1, MMP25, NSD2, GOLGA8S, DNAAF5, SVIL, LMBRD1, ULK1, SULF1, SPON2, METAP2, CCDC91, ADGRL3, APBB1IP, LRRC7, RCAN2, MTMR14, SYNDIG1, TARDBP, DCBLD2, TMEM72, CXXC4, SEC31A, MTX3, MRPL55, B3GALT5, RWDD3, MADCAM1, MTMR2, COL7A1, CPEB3, IMPDH1, LSM6, TLCD5, PRRG4, MACIR, PDSS1, CNTLN, SKIC8, ZNF770, NCF2, CBY3, TCP11L2, STAC, DNAJC21, PDHX, CNOT2, PNMA1, PLEKHA5, RNF34, ZNF280D, CCR4, SPOPL, NF1, HMG20A, S1PR1, FOXP1, SEC23A, TEKT3, LMO2, GTF2I, NTN1, EDEM3, CUL3, FEZ2, MYB, GPR137, CCDC81, TRMT10B, ANO2, PARVA, SLC49A4, HARBI1, TMEM125, USP37, CAVIN2, DNMBP, NUDT7, SMARCA2, PUM2, BACH1, GGNBP2, CTNNA1, STRIP2, PITRM1, SSBP2, PYDC2, MEF2A, GPR65, AGMO, NUP214, PLXDC2, PLAGL1, IREB2, MBIP, PDE5A, SLC30A1, WDR59, GRIN3A, CUX2, COL10A1, METTL4, C8orf34, NCR3LG1, GLS, PRKCH, CCDC125, TTC33, TRPC6, CYP26C1, ADIPOR1, DIO2, SLC38A2, ZDHHC6, GPR162, TNFSF4, PCGF5, NDUFS3, TBC1D5, RICTOR, LYPD6B, PAM, FAM120A, BDH2, PHGDH, NDUFAF6, UBAP1, INSL6, NIBAN1, MSH6, FOXRED1, MED21, VTA1, CHST1, RNF146, PDGFRA, SUGP2, DOCK10, C2CD4A, PIGU, HSPA13, UBE2C, ATP5F1A, ARHGAP22, PEX6, TSTD2, FBH1, DST, LOC728392, MOBP, ACP5, RAB3IL1, CPEB4, LRIG1, SPPL2A, STT3B, EAF1, WWP2, ZCCHC10, TFEC, ERBIN, RAB33B, SYK, PDE4D, STARD6, GPR149, ST3GAL6, WDR54, KYAT1, BANK1, RNASE2, MYOZ1, MAST4, MMADHC, EML1, DOCK9, CLEC12A, ALOX12, NEGR1, KIF13B, PHF14, NMT1, CCNY, WWOX, HORMAD2, TBC1D22A, PRR14, MCTP1, RAB30, STAM, DTNB, PAAF1, BBX, DYNC2I2, MYRIP, SNX21, GLIS1, USP42, INPP4B, QTMAN, PLCB1, RGS2, EIF4E3, SH2D7, MEOX2, SLC12A2, ACER3, BIRC6, KCNH8, PTPRK, PCSK9, LAMA3, PHKB, ZNF443, GPATCH2L, MSR1, SYNE2, TOMM6, SRSF9, CEACAM19, SLC37A2, AGO3, WNT3, CNIH3, ENPP2, SLA, P2RY12, SUCLG2, TMTC2, SOS1, ENTPD7, SH3PXD2A, COL28A1, SCUBE1, PRKCB, EFCAB13, POFUT3, PTK2, APOBEC1, TTC39A, TRAPPC8, NCOA1, TCTN3, CNOT6L, TMEM260, SLC25A24, ACOT11, OR51B6, ACTR3, ZNF254, RIOX2, EFL1, KCNA3, GCNT1, GBP1, GJB6, FOXO1, EPAS1, ALG2, RAP1GDS1, CCDC150, FSTL4, SSR3, C2CD5, WIPF1, ARHGEF3, DIO1, DESI2, NAP1L1, MIER1, MYEF2, CHI3L1, PEMT, MTHFS, UGP2, DRD4, FAM177A1, MICU1, ANGPTL7, PAK4, THRB, TTK, CITED2, KIF23, N4BP1, MSC, CERKL, CORO2B, OLFML2B, FSTL3, PLCB4, ETAA1, VIM, ATP5PF, KAT2B, CD53, FOXK2, ADAM10, IBTK, RPS13, SAA1, ZNF804A, WASF1, TMEFF2, TBATA, MYLK, KMT2E, DOCK7, RGS6, ARHGAP32, NOX3, RBFOX2, ESD, ITGB1, CENPF, ZNF385D, SESN1, ZNF780A, BORA, SLC35D4, CEMIP2, ANAPC1, ALDH2, MAPK1, LRRC8C, ZBTB8A, TASOR2, WDHD1, VWF, USP48, MCF2L, ATG2B, MLLT10, MYO1E, CSNK1G1, PTPRE, FBXW4, ZNF451, YRDC, HDGFL1, GHSR, UBE2H, PARD3B, COL23A1, CABYR, MRPL30, AMBRA1, ABI1, CPA6, ACTL7B, DENND4C, MYLK2, XIRP2, SLC29A1, TRPM2, PLCH1, ZNF586, PTGR3, PJA2, ADGB, CASD1, CRHBP, PKP4, SLC3A1, SERPINI1, RALGAPB, TSEN2, RBPMS, MAPKAP1, DYNAP, MAP2K6, TMEM50B, RSRP1, DYSF, AGFG1, MON2, SDC2, HELZ, INTS15, KCNH6, ABRAXAS2, ICOSLG, MRM1, PDC, FNDC3B, LRRC8B, CEACAM6, SETD2, FOXN2, MPP7, PMF1-BGLAP, H1-1, SLC9A9, PDE9A, GRID1, DPPA2, NT5C3A, FHAD1, VWA5A, PDZRN4, RGS18, ZMYND11, FBXO36, TMEM170B, PIGC, EPS15, MEMO1, GAD1, GBE1, TRIM69, MBOAT1, SERINC2, GRIP1, KNTC1, STK3, HAGH, ATRN, SLC29A4, MAP3K7, ANKRD11, FBXO9, SLC5A11, GFM2, PLA2G4A, CCN2, C4orf33, CLIP1, PLEKHM3, USF3, MARVELD3, PREP, KAT6B, CDCA7, ANXA13, EIF2AK4, SEC14L6, SSR2, MSRB2, RBM14-RBM4, SNX2, RAP1GAP, SPPL3, PSMA3, CDC42, UBR5, SACM1L, DAAM2, USP38, OR6F1, SUMO2, MYO7A, SUGCT, HES4, ABCA10, USP25, C1orf185, ECI2, SPC25, ZNF564, CCNK, PLAAT1, CXCR4, SPRED1, KNG1, GNL2, ALG14, ANTXR2, OASL, NBEA, POM121, INHBA, ANKHD1, RCHY1, MRPL48, SEZ6, DPH7, EXTL3, IMPG2, COL25A1, TMEM17, CAPZA2, RAB40B, ATXN2, COXFA4, GAPT, WDR7, MINPP1, NDST4, SPRY1, ZNF292, RYR2, TET2, S100A10, CLNK, GSK3B, CCDC18, STPG1, SMIM11, PHIP, RASSF6, CNTNAP5, NSL1, OGDHL, HINT1, AKT3, ZNF782, SMCO2, SON, EIPR1, CSGALNACT2, ELFN1, EIF2A, GOLT1A, TANK, BIRC3, PRR14L, PHLDB3, BTAF1, TRIB1, SELL, IFI35, CLDN14, MFSD6, POU2F1, PCED1B, EEA1, ICE2, TUBE1, MELK, ELOA, PPM1K, STAT4, PEAK1, SCAF4, TAS1R2, C1orf87, TAT, KCNK17, KLHL2, SLC66A2, FGGY, SOX17, AUTS2, CYC1, SLFN12L, FLNB, DPY19L2, PIK3R1, STOX1, GINS3, FREM3, TMEM184C, FGF7, LRRC47, SYT2, NUDCD1, AMFR, GIGYF2, SRI, SPRYD7, PRIMPOL, CXCL2, ADGRB2, USP36, PXDC1, SLC30A3, ST6GALNAC3, SIPA1L2, DERL1, DNAJB14, GPBP1, CDK6, ANKRD44, NDUFA12, AKR1D1, ARHGEF28, IP6K2, ADAM17, MAN2A1, F13A1, GADD45B, ADAT2, HIVEP2, SLC41A3, SFT2D3, GOT2, SOX6, BMP2K, IRAK3, PHF20, RANGAP1, STRIT1, NKAIN2, MAT2B, PHAF1, PTPN4, C3orf80, CLTC, XPO1, ALKAL2, NIPBL, PRKACG, STX19, DCPH1, RTN4, CREB1, MGST3, CCSER2, DACH1, AP3M2, CCNG1, KIF16B, FRS2, ZNF146, KDM4C, LEMD3, PLK4, MTDH, GFOD2, CEP68, INA, SCAF11, RAP1A, PSD3, ZMYM6, NFIA, BEND5, CR1, CDC50A, NDUFAF3, PTPRC, CFAP20DC, TEFM, PTPRM, PSAT1, COL21A1, WNT8A, SLAMF6, ATOX1, RASGEF1B, PPIL2, UBE2E3, SLC8A1, ARHGAP15, RAET1G, FUT8, TRHR, CP, NAV2, DIAPH3, NPC1L1, CXCL6, LHPP, CD180, TFDP2, COMMD10, PALLD, TSC22D2, NEDD4L, LRRC37A3, CRYZL1, DKK4, BLTP3B, TMEM254, SAMD9, C4orf46, RNF2, TNFSF13B, LHFPL5, OTP, ACOX3, AP1S1, CALML4, SOWAHB, HSDL2, TUT4, EFCAB5, NUP133, ANKIB1, TP53BP2, P2RY6, GCNT4, FAM107B, SLC38A4, TTC3, RDH10, FLT1, ERICH1, DCTN6, MAIP1, PAWR, RBM34, LMX1B, EIF2S2, TRAK1, MFSD1, RTN4RL2, SCLT1, ADGRG6, KIF20B, TTBK1, NPW, BCHE, GLG1, TARS1, DHRS9, DNAJC8, PHLPP1, POLR1D, ADGRL2, RAD54B, ABCA9, POLR1A, WDFY3, MICAL2, ZBBX, OTOGL, SLC14A2, NIPAL2, ASCC2, TNFRSF11A, HIPK3, ADH5, CFAP97, SEC62, CLASP2, SLC4A7, IFT57, DCAF7, LNP1, CLRN2, TBC1D10B, COA1, SGK3, RASA1, ID2, SLC16A7, SPRY2, SUPT5H, CD46, HNF1B, PRKAR2A, VPS37D, HMBOX1, GCA, SOX13, TGFBR2, STAG1, TRIM22, ACKR1, HDAC2, SCGB3A1, MTX2, GNAT3, RTN1, GARNL3, TRIM59, TERB2, ANGPT1, FAM180B, MGRN1, HDAC9, ANKRD31, CHD9, MXI1, TMPRSS11D, PCOLCE2, FGF12, PHF2, CD44, EFCAB6, SLC5A3, SRBD1, PDS5A, POLD4, AP2A2, NAPEPLD, TOPAZ1, FERMT1, CEACAM21, C11orf86, SAE1, INO80D, CHN2, UBE3C, ZNF337, TIGD3, METTL21A, LPP, SLC12A9, SFSWAP, GON4L, RASAL2, KLF6, CPD, LNPK, STK38L, ARFGEF1, PRDM1, PPP4R2, MBD6, CSNK1A1, ZNF695, TMEM120B, FAM117B, TXNL1, MTMR4, LRRN1, TXNRD1, CEBPG, NCALD, NDUFAF7, RAB31, R3HDM2, ZNF217, EHHADH, ALPK1, CMTM8, SERINC5, SLCO3A1, KLF5, AZI2, FILIP1L, EDARADD, MN1, AQP11, SATB1, NAMPT, C17orf67, TTPA, VPS25, KANK1, DCAF12, CHD6, TMEM132D, TXNRD2, ABAT, SET, SPECC1, EIF3H, FZD5, RXRA, GMNN, IGF2BP3, SAR1A, ATR, PHACTR4, MAF, FAM20C, CAB39, ZBTB41, FAM20A, GRB14, LRFN5, ZFAND6, GNAQ, TBX10, ZDHHC21, PCDH7, TCF7L2, INSC, DIP2B, SLC35A5, RNF181, NSMCE2, ARID2, DRG2, DIPK2A, VRK3, POP1, ACTR5, ZNF385C, SPX, HLTF, CHST2, CPNE3, SLC7A10, UBE2U, CD83, METTL13, UBR3, OR52N2, SPACA3, NUDCD3, PCNT, EGF, FBXO10, MOCOS, GTF2F1, HSD17B6, CAPN5, ANKRD34B, RTTN, WIPF3, TNFAIP8, POFUT1, GMDS, SLCO2A1, TERF1, PPP1R9A, ABCB5, SMAP2, IL1RAP, GOLGB1, DTNBP1, MAP10, SH3RF2, SUN1, DYM, PDGFC, WASL, LYPLAL1, ISLR, AFF3, ATAD2B, FAM228A, GGH, EPHA4, ITFG1, MTMR10, THAP9, CLDN12, CD200, TTC1, TMC3, RAB27B, RNF217, REPS1, SNCA, ZBTB10, MOCS2, STARD13, DEFB131B, ERP44, GRM7, PPM1A, STK17B, CD200R1L, HTR1F, TAOK3, CACNA2D3, FBXO33, DAW1, USO1, CREB3L2, HACL1, PTEN, VPS13D, MMS22L, MBL2, DDX10, CD36, NR2F2, RLN1, CCDC159, SLC25A34, DAAM1, ZNF706, HTR7, OSBPL3, MCTP2, CARM1, FLAD1, RNF38, PIKFYVE, C22orf15, PHF3, PPP1R26, KCNAB1, RNLS, UQCRFS1, L1TD1, RDX, GAB1, LRCH3, AP5M1, IL15, CFAP126, PAPOLA, SCAPER, PHACTR2, HADHA, DAB2, AHR, VWA8, VRK2, FNDC5, NDRG1, TMEM135, ARK2N, GTF2B, KDR, PLSCR2, WDR49, IL1RN, ENTPD1, SLC39A10, RP1L1, ANP32D, P2RY1, OR51B2, HMGN3, LGALSL, INTS10, NPEPPS, CRCP, CYP26A1, ADAM7, SEC22A, ZNF438, KIAA1328, LRRC39, TNS1, LRATD2, YAP1, CEP152, VPS4A, LARP1, MAML3, CHCHD3, GPR155, CSNK1G3, KCTD21, USP13, SLC6A4, DUSP16, KCTD6, IQSEC1, PIK3C2B, FSIP1, TMEM144, CACNB2, ZFPM2, TEKT5, PPP1R12A, MIA2, LRP8, IFT81, NR6A1, SOD3, KCP, STXBP5, EOMES, BCL9, HAUS5, SMIM8, SCARA3, QPCT, CACUL1, AK4, ARHGAP19, WDR72, SORBS2, NRG2, MAN2B2, TRIP12, SEPTIN7, ARHGEF10L, CNOT4, FOXD2, SMAD7, ELL2, INHBC, TRPV4, C11orf24, CATSPERB, NOL8, TRPV1, VDAC1, ADRA2A, SERTAD2, TOMM22, AGAP3, RSRC1, FLVCR2, FAAH, KDM3B, IL1A, ZNF334, APOA1, GLCCI1, PBX3, ERCC6L2, VPS13A, PKN2, IKZF2, TJP1, VSTM4, ALDH8A1, PMM1, FKBP7, RARRES1, ZEB2, CCER1, CDS2, CTIF, SGK1, GDF7, CLK2, XXYLT1, MEGF6, NT5E, SIPA1L1, CDC42EP3, SF3A3, FMNL2, CYP4F22, CAAP1, HBP1, OSTC, KCNK9, DCAF6, C1orf21, TOB2, ALCAM, ALKBH3, GSAP, TAF15, LPGAT1, FAM13A, ANKRD12, PDCD1LG2, MPHOSPH9, ATP5PB, TRAF6, ATP11B, APBA2, SNX9, SMAD2, NHLH2, GAREM1, ATP6V1H, ENKUR, KLHDC2, FGD4, CORIN, FAM174A, HNRNPLL, WDR11, LHFPL6, C2CD4B, KLB, SMTNL1, SCEL, ANGPTL1, USP54, SERP2, IDE, CSGALNACT1, TUBB2A, LRRC2, TPM1, KCTD2, MARCHF8, CDK3, POU5F1B, SSH2, SLC2A5, PROCA1, SC5D, TRANK1, PEPD, CDCA7L, GALNT15, NME8, NOL7, ZNF407, MRPL1, BAIAP2L2, SLC16A10, ZMYND8, AADACL3, FSD1L, SEC24A, ZHX1-C8orf76, UBE2Q2, LMLN, TRABD2B, DAB1, TEK, TRUB1, ATP2C1, ERMN, SUCO, LRP12, BCKDHB, PHC3, ENOSF1, UTP6, CBLB, CR2, KCNMA1, MTHFD1L, MRPS24, ATOH7, GRHPR, CYTIP, ERP29, NBAS, WDR45B, PDHA2, ARHGDIB, RIN2, CEP162, CAMK2B, MSMO1, SOS2, ACMSD, PF4, ZNF763, SMARCD1, POLE3, RTKN2, UBXN4, CCDC175, CYRIA, CMTM6, GNG7, GPHN, GSDMC, MARCHF7, GPR88, EMB, RBP1, TPRG1, PLD1, NEDD9, CAST, GCLM, DUS3L, SCAMP1, AKIRIN2, SEPTIN10, SOX15, APC, ETNPPL, SLC45A4, NABP1, STK36, RXFP1, GPR52, DLL4, FBN1, CMSS1, FAM149B1, PPP5C, HUS1B, TSPYL5, P2RY14, COX6C, VAV3, PI4K2B, NKAIN3, MAP3K9, AGTPBP1, CCL20, NUP205, PIEZO2, GLIS3, DENND5B, UVRAG, MAP1LC3A, TOP1, MTFR2, ERICH3, SLC4A3, FIGN, KCNJ12, SYTL2, ABCD3, IGF2BP2, LUC7L2, CCDC171, PPP1R14D, POMGNT2, UTRN, TRMT11, PRKAG2, SPTAN1, INTS2, BIVM, NRXN1, DLG1, PTGFRN, SLC25A3, MYCT1, STAT2, ATG16L2, FAM24A, CDC42BPA, SIK3, SSTR4, FOXI2, SLC39A13, CFHR4, FASLG, OR56B1, C1orf159, ACKR4, TMEM65, GIN1, SEMA3D, KIFBP, PIK3R4, MAP4K4, ATP6V1A, AIG1, CEP120, DIS3L2, RGS1, DIPK1A, RALGAPA2, SYF2, C8orf33, GIMAP5, KIAA0825, COMMD1, GARIN1A, CGGBP1, GPHA2, FAM161A, RGS8, KDM8, KEL, PDE11A, PALS2, SPMIP2, LHX9, RIPOR2, MAPK13, RFPL4B, SLC4A1, PRKAR2B, MED12L, CLTCL1, SVOPL, BDNF, SLAIN2, PPP2R5A, LTBP1, IL6ST, PPIE, RAB3GAP1, ZNF713, NRIP1, VCAN, SSB, NCAPG, SLC2A11, LRRC18, PABIR1, LMNTD1, MEF2C, POLR3E, CDK17, SNAI1, RPAP3, NCK2, ARHGAP24, PYHIN1, MAP4, NFASC, GREB1, C1QL3, RNGTT, SRCIN1, MYCBP2, ACTR6, ZNF621, ZNF18, SHANK3, CDH6, ZNF777, KLF10, SP110, MAP3K1, SRM, MACO1, AKAP9, ENTREP2, MLH1, GABARAPL1, ATG2A, CRACR2A, RBSN, DLEC1, OXR1, SMAD1, PRH1, NFAT5, CCDC80, ACSL3, DAOA, RUNX2, AIMP1, STIL, TMEM41B, RNF145, NAPG, TTC28, WNT2B, ARHGAP25, GPD2, ARHGAP42, SOX2, STAB2, ARID1B, TACO1, EFNA1, PPP3CA, RAP2B, SLC35D1, EMSY, BRIP1, LBP, PICALM, LGR4, PKNOX1, NAB2, SELENOP, EXTL2, TMPRSS12, TDRD3, MEGF10, FOCAD, ACBD3, ZNF648, KANSL1L, GBF1, CRISP1, TANGO6, SLC45A1, STK35, CFDP1, SOCS6, SH3BP4, LHX1, MBNL1, NFXL1, TBC1D8, ATP9B, FRZB, GARRE1, TAB2, SERPINE2, USP3, FRYL, TNK2, MPZL3, PPY, NRSN1, FAM107A, PELI2, SECISBP2L, SLC8A3, HNRNPDL, VPS45, ITSN1, TMEM161B, FOXN3, SYNJ1, F13B, IL22RA1, DHRS4, LCORL, EPB41L3, CCR3, THBS4, OR52K2, MSTN, GMCL1, SYPL1, HMGA2, AGT, ACOT12, CSMD3, KCTD12, MSRA, PRUNE2, CACNA2D1, ADAM32, PPM1L, DNAH12, WDR33, TNFAIP3, CDH26, CYP19A1, MRPS22, CLPX, SRPRA, TDP1, AHCTF1, MBD1, BRMS1L, SNX13, MGMT, ARID4A, DNAH14, AGBL3, RAPGEFL1, PSMD12, DPYD, GLT1D1, CYP4F3, STK4, PLXNB1, DAPP1, COBLL1, DHCR7, POMGNT1, CACNA2D4, CACNA1D, PDLIM5, SMG1, ADCYAP1, USP6NL, DLX2, WWP1, OMP, OR1C1, IL36G, GDAP2, ATP13A4, IKZF1, CCNT1, DMTF1, CENPP, NFS1, TP53BP1, LRRN3, DKK1, RUNX1, ACTC1, SCMH1, SBF2, SMYD3, THSD4, TRAM1, NAT1, IMMP1L, DYRK1B, UTP18, ANO6, FER, DOK4, TGM3, HELQ, INPP5F, RFX7, OGFRL1, DCK, LRBA, ARK2C, PPBP, IPCEF1, TRIM37, HERPUD1, ITGA2, C9orf72, SAMD3, GGT1, SLC35E3, AFG1L, ARHGAP17, TPD52, PSMA8, EHD4, ZBTB20, CTNND2, XRN1, MREG, PPIG, ARHGAP20, MED13, TMEM200B, PARD3, TBC1D30, SREK1, PTGER4, PLEKHA6, STK39, IKZF3, DRC3, RABGAP1L, SAMTOR, ZNF830, ABCA4, SEC24D, OR13J1, FAF1, PROM1, ADI1, HADHB, TACC2, TLK1, RRAGC, LY86, NPVF, PUS10, VSTM2L, TRIB2, EMG1, IRF6, DPYSL2, SLC38A11, SP9, GPC5, SGIP1, STX17, TNFRSF18, SCAF8, SNX29, ILRUN, BOD1, CD86, BTLA, VPREB1, B4GALT6, CDNF, SUPT7L, CLRN1, DTNA, RORA, NR5A2, RSAD1, SLC35F5, NR3C2, RBM12B, SH3RF1, SLC39A8, AGR3, OTUB1, QKI, RNF144B, FBXW11, TMED6, MECOM, PLXNA4, DIXDC1, WWC2, PRTFDC1, PRKCQ, DIP2C, RAD23B, LHFPL7, WDR3, FGFBP3, SLC9C1, ZNF835, RRM1, NMS, ITGA1, YAF2, EFNA5, UBE2D2, CSPG4, EVC, SLC60A2, XRRA1, RAPGEF2, LRMDA, PARP8, MAP2K5, CYP2J2, TAFA2, CD55, HERC5, NCOA2, FKBP15, PTPRS, CEP350, NR3C1, FAM120B, SPATA7, ALKBH1, CCAR2, KLF17, PDE3A, BNIP2, SFXN5, BLTP1, PRMT1, USP40, BTBD8, PEX12, RNF182, SAXO6, HGF, IFNGR1, CTSO, EPGN, NEMF, ARFIP1, RAMP3, CHP1, SEC24C, ARHGAP18, GABBR2, MBTPS1, NARF, RHPN2, SAYSD1, MAP3K13, MKX, CMPK2, DNAJC6, CCDC149, MORN2, DACT1, ANO7, DNAJC22, SCFD2, ECT2, POLR2A, TIPE3, OR10T2, INSM2, ATL1, ARL4C, SEMA3C, ZNF333, PRKG1, CIMIP2C, SMAP1, COL24A1, TIAM2, PDS5B, NCKAP1, LYRM7, FGFR2, TCF7, SRGAP1, ZBTB43, COPRS, CXCL3, TMEM106B, EGFR, CAMSAP2, KPNA1, WDPCP, NCS1, GTF2IRD2B, UQCC6, SPAG9, TMEM266, CYSTM1, NADK2, SLC2A9, PCDH9, UBXN2B, GNE, FNIP2, COLQ, EXOC4, EIF2AK3, GPATCH8, EVI5, HTR2A, CPEB2, ZNF326, SLMAP, CAMTA1, NPM3, NUCB2, BANP, LZTFL1, PGM1, ORC4, DUS4L, FZD1, ALDH3A2, DNAJC10, SARS2, EPB41L2, FANCM, TBC1D20, ODF2L, CTR9, MYLIP, COPG1, CDIN1, ICOS, TLE4, SMIM14, LIPN, HIBADH, HMCN1, FAM133B, COPS7A, ZBTB40, ITGA9, ARB2A, XPO4, CDK11B, ZW10, DDX51, PLB1, CDKAL1, CUBN, BCAS3, DEF6, SAV1, BCL6, RIMOC1, CFL2, PPP4R3B, RAD54L2, PSME4, ETS1, NCOA3, CCDC158, DNM3, CPN1, ZFAND5, SLF1, GPR22, RCC1, CCDC68, GFRA1, COPS2, HPSE2, CSTF3, PDE7A, GAPVD1, PTPRG, STOX2, DCTN1, LBR, MAP3K4, STARD3NL, RGPD3, TPRKB, KDM4B, STAMBP, ERC1, ATP1A1, SLC15A2, TLE1, ANGEL2, MARCHF1, SLC26A5, LARP6, PLCL2, HENMT1, BTRC, CWF19L2, PCSK1, PRRT4, INSRR, PGRMC2, SLC44A3, RPS6KA2, TANC2, TBX3, BMPR2, VNN1, ATXN1, ADCY5, POU2AF2, BLOC1S6, ERC2, TBK1, METTL15, ZNF148, MOCS1

Column: 12933_2025_2749_MOESM14_ESM.csv--SYMBOL
Genes (1959): ARHGAP20, ATP5PF, KLF17, EIF2A, HDAC9, ANAPC1, CXCL3, DIO2, COL23A1, TRMT10B, CAMSAP2, UBE3C, TTBK1, HMCN1, ZNF407, TFDP2, GABARAPL1, KCNH6, TMEM41B, B4GALT6, SAMD3, FAM177A1, ADRA2A, RCAN2, ZNF280D, CPNE3, AKIRIN2, TNFSF13B, TAOK3, NPEPPS, ALDH3A2, PIK3R1, ARHGAP18, ATG2A, P2RY1, CDS2, DNAJC22, TLE1, TRAM1, CCDC68, YAP1, GLIS1, SAYSD1, SAMD9, KIF1B, LRRN1, TAT, ELFN1, MYCT1, TREML2, ISLR, STAM, ALPK1, MAPKAP1, FMNL2, APC, PTGFRN, ENTPD1, ATP5PB, MINPP1, ITGA9, RAP2B, SUPT5H, UBR5, MED12L, SPECC1, TGM3, MACO1, SLC38A11, SPOPL, NAPG, CHD6, KNG1, TBC1D10B, GLT1D1, WIPF3, FUT8, ZNF18, PAPOLA, CHCHD3, PIK3R4, TUBE1, GNAT3, COMMD1, SMIM11, HBP1, CLEC6A, FAM120A, CCDC91, IL22RA1, CATSPERB, SGK1, P2RY6, SUGP2, TERB2, CENPP, SMCO2, FLYWCH1, SCFD2, EIF3H, C8orf88, ERBIN, BLTP3B, ELOA, LRRC18, RSRP1, CRHBP, CPEB2, STX17, MYLK2, MCF2L, SERP2, TTC33, CRB1, RUNX2, TAFA2, CRYZL1, STOX2, ERC1, GCNT1, SCAF8, MICU1, NME8, RUNX1, ECI2, EIPR1, EFNA5, PEMT, IL1RN, HIBADH, RARRES1, ZNF273, HSD17B6, NCKAP1, CEP152, IMPG2, DHRS4, PPBP, AKT3, AMFR, GAB1, PREP, SLC29A1, SAMTOR, PLCH1, POP1, NR5A2, OTOGL, SLC49A4, DEFB131B, DNAJC10, STK36, ARK2C, ZW10, HUS1B, PBX3, FANCL, DIP2C, CCNG1, SH3PXD2A, SNCA, PJA2, PDGFRA, IRF6, PDE5A, NADK2, STAMBP, SOX15, TOMM6, TMEM144, UQCRFS1, SCUBE1, RSAD1, SMG1, FGGY, ARHGDIB, DKK4, WWP2, VIM, PHACTR4, RAPGEF2, SNX29, AGO3, UTRN, ANKHD1, ABI1, CD55, ARFIP1, CNTNAP5, LRP12, GBP1, STAT4, TEK, SERTAD2, AGTPBP1, MTMR2, DAAM1, CDIN1, DIPK1A, SLC25A34, NMT1, LRFN2, VRK2, TOMM22, SLC35A5, MRPL30, MSH6, GGNBP2, BRIP1, BIVM, PHLPP1, MGRN1, FAM117B, CEP350, DPH7, DYM, CUL3, KCNH8, FBXO47, IDE, ZNF564, PMM1, UBE2U, TCTN3, RAB30, STARD6, PPP1R12A, SAV1, TRPC6, TRAF6, SRCIN1, RALGAPA2, POFUT1, TRANK1, NUCB2, EFCAB5, SERPINE2, DCK, SSBP2, ENTPD7, TRPV4, PEPD, POLD3, POMGNT2, DRG2, SPTAN1, COX6C, ARHGAP42, IL36G, ANGPTL7, DIAPH3, GPHA2, C2CD4B, SMAD1, MRM1, PARVA, GLG1, OR52K2, EPGN, EHHADH, SLC39A8, MBL2, MOCS2, SAXO6, CYP2J2, FOXO1, S100A10, C22orf15, DUSP16, BCL9, SLC35E3, CSTF3, OMP, GALNT13, AIMP1, ZNF451, CDC42BPA, STOX1, CSNK1A1, FAM107B, CXCL6, ARL4C, CD200R1L, MAP3K13, CCSER2, COL24A1, FILIP1L, DUS4L, LRRC2, FAM228A, TRAK1, DYNC2I2, ICOS, MSRA, PDE7A, INSM2, EEA1, RBM12B, SH3RF1, PAWR, CEP162, POM121, IRAK3, ATP5F1A, RGS8, HAUS5, OR51B2, LDHB, SUCO, SOS1, RGPD3, CORIN, UBAP1, TIPE3, ATL1, WNT3, RAB3IL1, SYNDIG1, ARID1B, PSME4, PRRT4, ARID4A, KNTC1, FNDC3B, PXDC1, DPYSL2, C1orf159, USO1, CACNA1D, NDUFAF3, ALDH2, C1orf185, SPRYD7, SLC4A3, SEC24C, ALG14, DUS3L, RBFOX2, MTFR2, PSMA8, DTNBP1, AZI2, OLFML2B, COBLL1, DNAJC8, TP53BP2, ZNF804A, MFSD1, PTPRG, VPS4A, METAP2, ATXN2, PPP2R5A, DEPDC1, METTL21A, APBB1IP, RPS6KA2, ERMN, LRRN3, ACP5, MCTP1, BNIP2, TACO1, OSTC, TAB2, TTPA, SVIL, PSAT1, VAV3, OXR1, TRPV1, PITRM1, RIN2, NF1, DOCK10, MPZL3, ZBTB40, INSL6, NPC1L1, MTMR4, TTC1, AGFG1, LNP1, SCAMP1, SUGCT, PLXNA4, VDAC1, PHF3, CFAP126, CHMP5, ZCCHC14, SLC4A7, ABCA10, HNRNPLL, TRIM44, TCP11L2, PCGF5, GARRE1, MMADHC, SYNJ1, COPS7A, AADACL3, DTNB, FLT1, AGT, RPA3, UVRAG, ACTL7B, STARD3NL, SLC2A11, POU2AF2, DCTN6, KLF5, KLF6, CENPE, SLC35D4, MSRB2, SLC15A2, OR13J1, HINT1, RFPL4B, PPP4R3B, DOCK9, CDC42EP3, MYRIP, RBM34, POLD4, PAAF1, KLHDC2, R3HDM2, MGST3, LCORL, NAMPT, DPPA2, CCNK, KIAA1328, PLCH2, CSPG4, ABRAXAS2, RASSF6, TMEM254, GLCCI1, XIRP2, TMEM184C, TMEM266, ATP13A4, ANO2, SMYD3, FAM120B, FAM133B, SIRT4, GMDS, SELENOP, FRS2, TBC1D22A, INPP5F, INHBA, WDR27, MED13, F13B, IBTK, TMEM132D, DAB1, ZNF648, GOLGB1, NTN1, KDM8, SRSF9, SRPRA, LRMDA, RAP1GAP, MMP25, PTGR3, IFT57, EFCAB13, RAB40B, CDK6, GAD1, NARF, GTF2I, AFG1L, AK4, LGR4, CDCA7, IKZF1, CMSS1, EIF4E3, SMTNL1, LGALSL, PHLDB3, EXOC6B, GPHN, SLC39A10, MAP3K7, CNOT6L, CEP95, TNFAIP3, KANK1, SGIP1, MYL10, SPAG9, CUBN, CASP12, MBIP, EDARADD, MAN2B2, COL7A1, PRKG1, SPRY1, DHRS9, CTNND2, SF3A3, C11orf24, DYSF, FBXO10, VPS13D, RASAL2, CLRN1, DIPK2A, ALCAM, ABCA4, HENMT1, COPS2, MIER1, AEBP2, SOX13, PARD3B, ATP2A2, IREB2, OR52N2, NDUFAF6, UTP18, STAG1, FBXW11, KCNMA1, SLCO3A1, FZD1, C1orf21, NAP1L1, MLH1, ZFAND6, CARM1, DCAF8, PHAF1, MAP2K5, PYHIN1, DAB2, CHRM3, LMO2, STRIP2, HSPA13, ZNF706, SOCS6, CCDC18, PHKB, INA, PLA2G4A, PDCD1LG2, STIL, RBPMS, POLE3, PUM2, RNF34, MBD6, POLR2A, COPRS, INTS15, SRM, PKNOX1, DACH1, TUBB2A, RDX, CRISP1, RTTN, ANKRD31, PRKCH, GBE1, MAPK13, CNOT2, ALKBH3, EIF2AK4, TARDBP, RIOX2, PRTFDC1, ANKRD11, LHFPL6, PPM1A, SYNE2, MOCS1, C8orf82, MAIP1, TNR, TJP1, COL21A1, FKBP7, DNAAF5, AFF3, DLX2, MREG, CNIH3, NKAIN3, MYEF2, MBOAT1, SPMIP2, SNX21, ZMYM6, MTMR14, KIF16B, SOS2, ERC2, PDE4D, SOX2, FOXN3, USP25, MAP3K9, OTP, LHFPL7, RPS13, PPY, GNAQ, LARP1, ATP6V1A, MEOX2, WDR59, MYO1E, TOB2, CMPK2, BMPR2, SORBS2, GPR162, FREM3, STX19, ZNF148, ID2, FOXP1, MAST4, ANXA13, SMARCA2, ZNF292, PROCA1, PPM1L, MTAP, WIPF1, HTR2A, CMTM6, XPO1, ADAM10, GRB14, AGMO, KIFBP, SSR3, GOLT1A, DIO1, RAD23B, GMCL1, CCDC159, MEMO1, RASA1, P2RY14, GPR155, SLC9C1, RNF182, MKLN1, TXNRD2, NRSN1, SAR1A, MYH16, SIRPB2, VNN1, HELQ, TNK2, THRB, RNF2, RAP1A, DCBLD2, RASGEF1B, MBTPS1, SOX17, FKBP15, WDFY3, ACBD3, GFOD2, GDAP2, L1TD1, TRPM2, COPG1, PIGC, SP9, NMS, MAPK1, PTPRE, CRLS1, MACIR, GPR88, EMG1, FSTL4, ANGPT1, BTBD8, NSMCE2, CP, SFT2D3, RBSN, STAC, PLXNB1, ACTR6, NUDCD1, ZDHHC6, CUX2, CD83, VEGFC, STK17B, TMTC2, TUT4, CCDC149, HPSE2, ALOX12, SLC30A3, TCF7, USP48, BCL6, B3GALT5, MAP4, UBR3, SERPINI1, ZNF695, SETD2, MBD1, NDUFS3, TMEM161B, MAP1LC3A, TMEM260, SLC29A4, PDE9A, SH2D7, LMNTD1, YRDC, FZD5, ABCD3, ZNF777, BBX, TRIM37, FAM24A, C4orf33, STK3, DCAF7, MFSD6, ARHGAP22, HORMAD2, LRFN5, DPYD, SIPA1L1, DLG1, RYR2, CTIF, TMC3, HNRNPDL, FEZ2, CTNNA1, CLPX, GARIN1A, PCNT, LRRC37A3, NPM3, ACMSD, NCF2, PHC3, EPHA4, CERKL, RXFP1, WDR11, ZBTB10, SCMH1, PLEKHM3, CCER1, TGFB3, TTC3, SMAP1, ZNF830, MARCHF8, MAP2K6, LRRC39, PCED1B, LHX9, NFS1, TSEN2, ACOT11, ZHX1-C8orf76, NR3C1, BOD1, ERCC6L2, TRHR, EVI5, PDS5A, SERINC5, ACKR4, SRGAP1, TMEM17, CLNK, LTBP1, FNDC5, GSDMC, PLEKHA6, DNMBP, NR2C1, SLC2A9, DIS3L2, KCNK17, TNS1, CHST1, PSD3, TANC2, DAPP1, SOWAHB, NHLH2, VCAN, TXNL1, BCHE, TPRG1, CFHR4, PRKCZ, SUPT7L, GINS3, NRG2, COP1, CDK3, FAM174A, INPP4B, SEZ6, TMEM120B, TMEM65, IFNGR1, CCDC175, EPB41L2, PIEZO2, PFN2, SSB, CSGALNACT1, COL25A1, C2CD5, OASL, NT5C3A, ZNF713, DRD4, STRIT1, PRR14, SLC25A24, PEAK1, FGD4, FOXK2, PLSCR2, TECPR1, AGBL3, IQSEC1, FGF7, WASL, PARP8, GTF2F1, MIA2, RAD54B, ZNF254, POLR3B, CITED2, AQP11, TASOR2, WDR49, PF4, WDR33, PRMT1, ERICH3, ORC4, INHBC, CEP128, MYCBP2, USP38, PRKCQ, HADHA, GNG7, ARK2N, LRIG1, IKZF3, RGS6, NCOA2, AMBRA1, AP1S1, ANP32D, ATP11B, SCIN, FASLG, CSGALNACT2, RALGAPB, LRBA, SARS2, SYPL1, MTX3, ANKIB1, MSTN, SPRED1, CALML4, TBX10, VWA5A, SLC8A1, CLEC12A, PDE3A, DESI2, ATP6V1H, CHI3L1, CCNT1, FLAD1, NUP205, OTUB1, TWSG1, CDON, ZBTB43, GPR149, CYSTM1, INTS10, SYF2, PCDH7, ZNF780A, EFL1, C8orf34, KCTD12, SLC16A7, PIGU, ARHGAP24, SESN1, POFUT3, DAW1, N4BP1, IL1RAP, ARHGAP17, C9orf72, FAF1, SLC5A11, ADGB, TRIM69, USF3, MRPS22, HACL1, SLC2A5, MEF2C, GPBP1, APBA2, DYRK1B, STARD13, PDLIM5, NIPAL2, CPEB3, PRKACG, SLC44A3, DCPH1, PRDM1, CAST, PNMA1, ACTC1, DERL1, PDHA2, CAB39, ICOSLG, GPC5, ZDHHC11, MXI1, ZNF621, MORN2, USP3, ZMYND8, COMMD10, DCAF12, NFXL1, ADCY5, RNF217, CYP26C1, BANK1, GPR65, RRAGC, P2RY12, CCDC81, ABAT, SMAP2, IFT81, TRIM22, GNAI1, CR1, ADI1, ITGA2, WDR3, USP42, RCC1, UBE2Q2, TMED6, PEX12, THAP9, OR1C1, PLB1, CEMIP2, NDUFAF7, PKHD1L1, SSTR4, MEGF6, MARVELD3, FBXO9, CBLB, QTMAN, QPCT, KIF2A, CAPZA2, IL15, OR10T2, RNF144B, NR2F2, AGAP3, ARFGEF1, NUDT7, SSH2, CREB1, LRRC7, EHD4, PTEN, KCP, IGHMBP2, HTR1F, WNT2B, ADAT2, PGRMC2, ZNF385C, PLCB1, BTRC, PHIP, TLE2, PRR14L, ARHGEF28, ILRUN, PHF2, STK39, PRRG4, FGF12, RGS2, MYO7A, FLVCR2, NEMF, CYP26A1, ETNPPL, KCNK9, WWOX, ADAMTS3, HMG20A, SLC38A2, TARS1, ARHGAP15, CTSO, PPIE, CPA6, EIF2AK3, SLC6A4, ACKR1, PELI2, RPAP3, THBS4, EVC, EGFR, ETS1, NFAT5, MRPL55, PDC, KANSL1L, PSMD12, SEPTIN10, PRUNE2, ACTR3, ERP29, SULF1, SSR2, ANO6, TSTD2, CDH26, SCAPER, NBEAL1, ZNF763, AUTS2, MAP3K4, SLC37A2, PCSK1, CFL2, LMX1B, SORD, DNAJC21, CXCR4, FABP12, TMEM50B, ADCYAP1, NCOR1, RAD54L2, CXCL2, PABIR1, KCNA3, MED21, SUMO2, CRCP, KCNAB1, MTMR10, ZBBX, ZNF217, CDC42, CHN2, WASF1, SMAD2, IGF2BP2, DEF6, BORA, ALDH8A1, VWA8, ABCA9, RNF38, HELZ, SEMA3D, GTF2IRD2B, USP37, PDZRN4, CACNA2D1, BIRC3, LHFPL5, PEX6, ZEB2, SP110, RNF145, FOXD2, DDX51, GON4L, RAB27B, UQCC6, GGH, COL28A1, PGM1, NIBAN1, GPR22, CEP120, DLL4, ATOH7, RTN1, MLLT10, FARSB, KCTD6, C11orf86, TCF7L2, CD200, MN1, SLF1, DACT1, LBR, ZDHHC21, CDNF, ATG2B, CACNA2D3, DYNAP, BMP2K, SYK, PPP1R9A, C4orf46, RNLS, NCALD, TMEFF2, TIAM2, ABCB5, NCS1, PLAAT1, KDM3B, NPW, ITGA1, BCAS3, SVOPL, CACUL1, SLC45A4, KIF13B, TRIB2, HTR7, RTN4, HARBI1, KIF23, CAAP1, RGS1, NKAIN2, ALX4, NCOA1, MADCAM1, RAB3GAP1, AP2A2, RHEB, MARCHF1, C3orf80, SACM1L, GDI2, PTPRC, NSD2, FAM20A, CENPF, SPPL3, PHLPP2, SLC45A1, RNF181, UBE2H, ANGPTL1, SLC38A4, TRAPPC8, ADIPOR1, SEC14L6, GNL2, LYPLAL1, USP6NL, SYT2, NBEA, ADAM32, MOCOS, SKIC8, DSP, ULK1, CPD, ARHGEF3, PKN2, ERICH1, KDM4C, DCTN1, SET, NOL7, ATP1A1, CSNK1G1, ERP44, SCGB3A1, BLOC1S6, LRCH3, AHCTF1, SNX2, GALNT15, GUCY1B1, TRIB1, MRPS18A, TPD52, TNFRSF18, MSC, GIGYF2, LYRM7, MYOZ1, RORA, SMIM8, CCDC150, COL10A1, GCNT4, STT3B, FNIP2, PPP5C, SON, SLC66A2, SNX9, LOC728392, UBE2D2, BLTP1, NUP214, TTK, RXRA, TMEM170B, ZNF438, SPC25, LIPN, SAE1, NR6A1, SLMAP, HSDL2, CPEB4, TMEM200B, EFCAB6, FOCAD, TAS1R2, FAM161A, LARP6, SPON2, PI4K2B, FAM20C, RLN1, VPS37D, UBXN2B, MAP3K1, CD44, TEKT3, NDUFA12, KDM4B, CCL20, CNTLN, GRIN3A, VPS13B, XPO4, FBXO33, MARCHF7, TLCD5, ZNF586, CGGBP1, DENND5B, CLIP1, STAT2, CYTIP, COA1, LRATD2, ADGRL2, ACOX3, IMPDH1, DIXDC1, PHACTR2, SLFN12L, OR51B6, RAB31, RNF146, ITSN1, PAK4, FAM13A, VPREB1, PTK2, EPS15, SLC3A1, TRUB1, DRC3, TMPRSS12, CLASP2, GRM7, PUS10, ST6GALNAC3, TLK1, CLTCL1, FAM149B1, POU2F1, CSNK1G3, SRBD1, ARHGAP25, ZBTB8A, DAAM2, SEC22A, CYP4F22, CYP26B1, RNASE2, CBY3, NDRG1, KDR, TP53BP1, AKAP9, GARNL3, LMBRD1, ADGRL3, SIK3, MICAL2, LZTFL1, STK38L, DNAH14, EAF1, SCAF11, WDR72, PTPRS, SPPL2A, GGT1, DLEC1, MYLK, APOBEC1, MPP7, TRIM59, SNX13, TIGD3, RAB33B, KLB, PICALM, ADGRB2, TET2, CCR3, MTHFD1L, EXTL3, CXXC4, CEACAM21, NAV2, ZBTB41, LNPK, GSK3B, EPB41L3, KCTD2, CDK5RAP2, TANK, CEP68, SEC24A, ZNF337, CACNA2D4, FSIP1, VPS25, ANKRD12, NCR3LG1, ITGB1, CCDC158, MTDH, CD86, HGF, ENPP2, FANCM, ATG16L2, TAF15, SYTL2, KCNJ12, NCAPG, MRPL1, SLC25A3, SLAMF6, IGF2BP3, SCAF4, MCAM, TSC22D2, SEMA3C, TMCC1, SPRY2, LRP8, NFASC, RTKN2, PPP1R26, PROM1, SLC16A10, SHANK3, SLC7A10, TFEC, HLTF, CFAP20DC, KAT6B, SLC12A2, VTA1, PDGFC, FSD1L, AHR, ARB2A, GIN1, GJB6, RHPN2, C8orf33, PSMA3, CLTC, CCN2, CDC50A, OGDHL, POLA2, ICE2, MYLIP, SLCO2A1, TBC1D20, EMSY, PRIMPOL, FOXRED1, RANGAP1, TBATA, MAN1A1, CYP4F3, QKI, PYDC2, SEPTIN7, EML1, SUCLG2, DST, USP13, TRABD2B, SLC35F5, EPAS1, NAT1, CD53, ARHGEF10L, HADHB, NUP133, NAPEPLD, FAM107A, COLQ, PALLD, PDHX, EGF, ARHGAP32, ATF7IP2, IP6K2, ADGRG6, CREB3L2, CEACAM6, CLK2, C17orf67, CHST2, PCSK9, CAMK2B, S1PR1, NAB2, PIK3C2B, TMEM125, SAA1, SLC60A2, PPIL2, MOBP, RDH10, TLE4, ASCC2, WDR7, FLNB, EXTL2, ACSL3, WWC2, CD180, CFDP1, CCNY, ESD, SFSWAP, GRIP1, KCTD21, SLC4A1, DIP2B, PTPRK, SDC2, DTNA, TACC2, AKR1D1, VRK3, H1-1, UBXN4, NOL8, HIVEP2, DNAJC6, CACNB2, NFIA, MMS22L, OGFRL1, C1orf87, CRACR2A, TTC28, STXBP5, TNFRSF11A, ADAM7, GNE, GPATCH8, SCEL, HNF1B, DOK4, ATR, IFI35, F13A1, PRKAG2, CD46, RGS18, NABP1, NEGR1, VSTM2L, TTC39A, SH3BP4, ADAM17, KEL, KAT2B, POLR1D, SFXN5, SC5D, PLK4, KYAT1, GMNN, SEC62, LAMA3, ZMYND11, GSAP, RABGAP1L, ATOX1, FIGN, METTL15, KIAA0825, RAMP3, ATAD2B, TNFAIP8, CDK11B, GFM2, CAPN5, KLHL2, UBE2E3, SLC9A9, LPP, EXOC4, ODF2L, PRH1, WDR54, ENOSF1, TBX3, ZFPM2, NEDD9, GPD2, DAOA, RRM1, LRRC8C, LSM6, KLF10, SPX, CDCA7L, UBE2C, RBP1, SOD3, CCAR2, INSC, SLA, CCDC125, CAVIN2, UGP2, PLEKHA5, SLC39A13, MECOM, ZCCHC10, PLD1, CDKAL1, CCR4, COXFA4, ZNF770, GAPVD1, TMEM106B, SPATA7, PPARGC1B, SIPA1L2, WDR45B, HES4, SLC12A9, CIMIP2C, SEC23A, TXNRD1, ZNF835, HDGFL1, HERC5, PTPRM, VPS13A, MCTP2, RP1L1, WDPCP, LHPP, NCOA3, GLS, PHF14, PDSS1, ALG2, SNAI1, GABBR2, EIF2S2, TGFBR2, GPATCH2L, HERPUD1, IPCEF1, MEGF10, CTR9, PLCB4, BTAF1, C1QL3, XRN1, MELK, GAPT, CMTM8, INO80D, TPM1, SBF2, UTP6, ITFG1, C2CD4A, MAP4K4, BIRC6, ANO7, LMLN, FOXI2, CHD9, NCK2, TPRKB, FER, TBC1D5, ACER3, ATRN, AGR3, ST3GAL6, THSD4, SERINC2, TRPS1, LRRC8B, HMGA2, SELL, TBC1D8, ARHGAP19, CHP1, PPP4R2, RAD51B, USP40, ZNF385D, SPDEF, MPHOSPH9, PFKP, MTHFS, RPL34, SATB1, FOXN2, ECT2, ENKUR, PIKFYVE, CWF19L2, DKK1, LHX1, SLAIN2, ANGEL2, AP3M2, NSL1, PKP4, DNAJB14, PRKCB, IKZF2, XXYLT1, DHCR7, IL6ST, CSTPP1, MRPS24, AGL, OR6F1, DPY19L2, SLC26A5, RSRC1, RAP1GDS1, USP36, MAP10, ST7, NPVF, CLDN14, PRKAR2A, INSRR, MKX, TBC1D30, RCHY1, VPS8, FGFBP3, HMGN3, MAT2B, NR3C2, FRZB, FRYL, SUDS3, EOMES, GCA, BRMS1L, PARD3, MND1, SUN1, NIPBL, STK4, HAGH, AIG1, POLR1A, GLIS3, PLCL2, ADH5, LEMD3, PPIG, FBXO36, CASD1, RAPGEFL1, MON2, TOP1, LBP, RAET1G, TBK1, GADD45B, CPN1, KIF20B, RFX7, PPP1R14D, PMF1-BGLAP, FBXW4, AVPR1B, MAF, ANKRD44, METTL4, BDNF, CAMTA1, ETAA1, GREB1, CYC1, TEFM, METTL13, PTPN4, MBNL1, AP5M1, CFAP97, MEF2A, DOCK7, ALKAL2, TERF1, PRKAR2B, PDS5B, ZFAND5, XRRA1, FHAD1, SH3RF2, GDF7, PPM1K, CABYR, CCDC80, CLDN12, RBM14-RBM4, IMMP1L, INTS2, MSMO1, STAB2, ZNF334, ATP9B, SLC30A1, FAAH, ANTXR2, CR2, CYP19A1, TRIP12, SLC41A3, PLAGL1, ZNF326, SOX6, SULT1A1, NEDD4L, POMGNT1, SEC31A, APOA1, SLC35D1, PARP11, OR56B1, ACTL9, TEKT5, DCAF6, ZNF782, VSTM4, PTBP2, TMEM72, ATXN1, GFRA1, PAM, RNGTT, NECAB2, DNAH12, CNOT4, SMIM14, BAIAP2L2, GPR52, ZNF443, TANGO6, TRMT11, COG2, WNT8A, STPG1, TSPYL5, BDH2, CORO2B, PHGDH, PPP3CA, NDST4, SEMA4G, CCDC171, IL1A, SGK3, ARID2, STK35, GRID1, EFNA1, MAML3, GHSR, ACOT12, CSMD3, SRI, TDP1, PCOLCE2, SLC14A2, NT5E, TMPRSS11D, FGFR2, FERMT1, TOPAZ1, MMRN1, RTN4RL2, SPACA3, LUC7L2, MTX2, RIMOC1, CD36, GRHPR, MSR1, CLRN2, LY86, ZNF146, NRXN1, TDRD3, WDHD1, ENTREP2, NBAS, SLC8A3, CEBPG, POLR3E, DENND4C, GOT2, GTF2B, GCLM, GBF1, EMB, VPS45, KMT2E, TMEM135, BCKDHB, DMTF1, ZBTB20, SEC24D, PHF20, CYRIA, SECISBP2L, NOX3, WWP1, BANP, RWDD3, SCLT1, REPS1, OSBPL3, CDH6, LPGAT1, GIMAP5, YAF2, ALKBH1, NRIP1, FAM180B, TNFSF4, RICTOR, FBH1, MAN2A1, DNM3, ANKRD34B, CEACAM19, PTGER4, LRRC47, PCDH9, GOLGA8S, SREK1, HDAC2, FBN1, MRPL48, GAREM1, FSTL3, SLC5A3, BTLA, CDK17, HIPK3, ATP2C1, POU5F1B, BEND5, RIPOR2, ZNF333, KPNA1, MGMT, GPR137, EDEM3, SCARA3, SMARCD1, SMAD7, ELL2, VWF, MYB, NUDCD3, LYPD6B, ACTR5, USP54, DDX10, HMBOX1, PDE11A, PLXDC2
